Paper: PMC12428338
Source: Rummagene, which extracts columns of genes from supplementary tables. Genes are given as human symbols even where the study used another organism, and not in the table's order.

Column: ijms-26-08434.nxml-Table_1-Target_Name
Genes (5): CAT, GPX4, GSS, NFE2L2, SOD1

Column: ijms-26-08434.nxml-Table_5-Gene
Genes (10): CAT, CXCL8, GPX4, GSS, GUSB, IL1B, IL6, NFE2L2, NOS2, SOD1
